Gene lists read by software from the paper's tables and supplementary files (Rummagene). Names were converted to human gene symbols, whatever the organism studied; row order is not kept.

Genes (8): ALKBH5, HNRNPA2B1, IGF2BP2, IGF2BP3, RBM15, YTHDC2, YTHDF2, ZCCHC4
Column: 41419_2024_6486_MOESM2_ESM.docx-1-Gene

Paper: PMC10907351
